Gene lists read by software from the paper's tables and supplementary files (Rummagene). Names were converted to human gene symbols, whatever the organism studied; row order is not kept.

Genes (1971): A1CF AAK1 ABAT ABCD3 ABCF1 ABHD10 ABHD14A ABHD14B ABHD17A ABLIM1 ABRACL ACAA1 ACAA2 ACADM ACADSB ACADVL ACAT1 ACBD5 ACLY ACMSD ACO1 ACO2 ACOT13 ACOT7 ACOX1 ACOX2 ACP1 ACSF2 ACSL1 ACSM2A ACSM2B ACSM3 ACTB ACTG1 ACTN4 ACTR2 ACTR3 ACY3 ADAR ADD1 ADD3 ADH5 ADH6 ADI1 ADIRF AFF1 AFF4 AFG3L2 AFP AFTPH AGMAT AGPAT3 AGXT AGXT2 AHCY AHCYL1 AHNAK AIF1 AIF1L AIFM1 AIG1 AIMP1 AK2 AK3 AK4 AKAP13 AKAP9 AKR1A1 AKR1C3 AKR7A2 AKR7A3 ALAD ALB ALDH1A1 ALDH1B1 ALDH1L1 ALDH2 ALDH3A2 ALDH4A1 ALDH6A1 ALDH7A1 ALDH8A1 ALDH9A1 ALDOB ALKBH7 AMD1 AMN ANAPC11 ANAPC13 ANAPC16 ANAPC5 ANGPTL3 ANK2 ANK3 ANKIB1 ANKRD11 ANKRD12 ANP32A ANP32B ANP32E ANPEP ANTKMT ANXA11 ANXA2 ANXA4 ANXA5 ANXA7 AOC1 AOX1 AP1M2 AP1S1 AP2B1 AP2M1 AP2S1 APEH APEX1 APLP2 APOE APOM APP APPL1 APRT AQP1 AQP2 AQP3 ARF1 ARG2 ARGLU1 ARHGAP18 ARHGAP24 ARHGAP5 ARHGDIA ARHGDIB ARHGEF12 ARID5B ARL2 ARL3 ARL6IP4 ARL6IP5 ARLN ARPC1A ARPC2 ARPC3 ARPC5 ARPP19 ASAH1 ASH1L ASL ASPDH ASRGL1 ASS1 ATF4 ATOX1 ATP1A1 ATP1B1 ATP1B3 ATP5F1A ATP5F1B ATP5F1C ATP5F1D ATP5F1E ATP5IF1 ATP5MC1 ATP5MC2 ATP5MC3 ATP5ME ATP5MF ATP5MG ATP5MJ ATP5MK ATP5PB ATP5PD ATP5PF ATP5PO ATP6AP2 ATP6V0B ATP6V0D1 ATP6V0E1 ATP6V0E2 ATP6V1A ATP6V1B2 ATP6V1C1 ATP6V1D ATP6V1E1 ATP6V1F ATP6V1G1 ATPAF1 ATRAID ATRX ATXN7L3B AUH AURKAIP1 AZGP1 B2M BAG1 BANF1 BBLN BBOX1 BBX BCAM BCAP31 BCLAF1 BDH2 BEX2 BEX3 BEX4 BHMT BHMT2 BICC1 BIN1 BKGD BLOC1S1 BLVRB BNIP3 BNIP3L BOD1L1 BOLA3 BORCS7 BPHL BPI BPTF BRD7 BRI3 BRK1 BSG BTF3 BTG1 BTG2 BUD31 BZW1 C11orf58 C12orf57 C12orf75 C19orf53 C1D C1QA C1QBP C1orf115 C1orf122 C5orf24 C6orf62 C8orf82 C9orf78 CA12 CA2 CACYBP CALB1 CALCOCO2 CALD1 CALM1 CALM2 CALM3 CALR CAMK2N1 CAMLG CAMTA1 CANX CAP1 CAPG CAPNS1 CAPZA2 CAPZB CARHSP1 CAST CAT CBR1 CBX3 CBX5 CCDC186 CCDC198 CCDC25 CCDC6 CCL4 CCL5 CCNC CCND1 CCNG1 CCNG2 CCNI CCNL1 CCS CCT2 CCT3 CCT4 CCT5 CCT6A CCT7 CCT8 CD164 CD24 CD2AP CD46 CD52 CD59 CD63 CD74 CD81 CD9 CDC37 CDC40 CDC42 CDH16 CDKN1C CDV3 CEBPB CEBPD CEBPZ CENPX CERS2 CES2 CETN2 CFAP36 CFAP68 CFAP97 CFDP1 CFL1 CFLAR CGNL1 CHCHD1 CHCHD10 CHCHD2 CHCHD5 CHD4 CHD9 CHDH CHLSN CHMP2A CHMP2B CHMP3 CHMP4A CHMP5 CHP1 CHPT1 CHURC1 CIAO2B CIB1 CIRBP CIRSR CISD1 CISD3 CISH CKB CLCN5 CLDN10 CLDN2 CLIC1 CLIC4 CLINT1 CLMN CLPP CLTA CLTB CLTC CLTRN CLU CLYBL CMBL CMC1 CMPK1 CNBP CNDP2 CNN3 COA3 COA4 COA5 COBLL1 COMMD1 COMMD6 COMMD8 COMTD1 COPB1 COPB2 COPE COPRS COPS2 COPS6 COPS9 COPZ1 COQ9 COTL1 COX14 COX17 COX20 COX4I1 COX5A COX5B COX6A1 COX6B1 COX6C COX7A1 COX7A2 COX7A2L COX7B COX7C COX8A COXFA4 CPEB4 CPM CPNE3 CPPED1 CPVL CREBRF CRYAB CRYL1 CRYM CRYZ CSDE1 CSNK1A1 CSNK2B CSRP2 CST3 CSTB CTNNA1 CTSA CTSB CTSC CTSD CTSH CTSL CTSS CTSZ CTTN CTXN3 CUBN CUL3 CUL5 CUTA CUX1 CWC15 CXCL14 CXCR4 CXXC5 CYB5A CYBA CYC1 CYCS CYFIP2 CYP17A1 CYP4A11 CYS1 CYSTM1 DAB2 DAD1 DAO DAP DARS1 DAZAP2 DBI DCAF7 DCTN3 DCXR DDAH1 DDAH2 DDC DDIT4 DDT DDX1 DDX10 DDX17 DDX18 DDX21 DDX24 DDX3X DDX46 DDX5 DDX6 DECR1 DEFB1 DEK DERA DGCR6L DHDH DHRS4 DHRS4L2 DHRS7 DHTKD1 DHX29 DHX36 DIO1 DLD DMAC1 DMGDH DNAJA1 DNAJA2 DNAJB1 DNAJB6 DNAJC12 DNAJC15 DNAJC19 DNAJC21 DNAJC7 DNAJC8 DNPH1 DPEP1 DPP4 DPY30 DPYS DRAP1 DSP DSTN DUS1L DUSP1 DUSP23 DUSP3 DUT DYNC1H1 DYNC1I2 DYNC1LI2 DYNLL1 DYNLL2 DYNLRB1 DYNLT1 DYNLT3 EAF2 EAPP EBNA1BP2 ECH1 ECHDC1 ECHDC2 ECHDC3 ECHS1 ECI1 ECI2 EDF1 EEF1A1 EEF1B2 EEF1D EEF2 EFHD1 EHHADH EID1 EIF1 EIF1AX EIF1B EIF2A EIF2AK1 EIF2S2 EIF2S3 EIF3A EIF3D EIF3E EIF3F EIF3G EIF3H EIF3I EIF3J EIF3K EIF3L EIF3M EIF4A1 EIF4A2 EIF4B EIF4E2 EIF4EBP2 EIF4G1 EIF4G2 EIF4H EIF5 EIF5A EIF5B EIF6 ELOB ELOC EMC6 EMX2 ENDOG ENO1 ENOSF1 ENPEP ENSA ENTPD5 ENY2 EPB41L3 EPCAM EPHX2 EPS8 EPS8L2 ERBIN ERH ERP29 ERRFI1 ESD ESRRA ETFA ETFB ETFRF1 ETNK2 EZR FAAP20 FABP1 FABP3 FAH FAHD1 FAM107B FAM120A FAM133B FAM13A FAM151A FAM162A FAM177A1 FAM204A FARP1 FAU FBP1 FBXL5 FBXO21 FBXO7 FBXO9 FBXW5 FCER1G FCGR3A FCGRT FDPS FDX1 FERMT2 FGFR1OP2 FGL2 FH FIBP FIS1 FKBP1A FKBP2 FKBP3 FKBP4 FKBP5 FKBP8 FMC1 FMO1 FMO5 FMR1 FNBP1L FNDC3A FNIP2 FOLR1 FOS FOXO3 FTCD FTH1 FTL FUNDC2 FUOM FUS FXR1 FXYD2 FXYD4 FYN G0S2 G3BP1 G3BP2 G6PC1 GABARAPL1 GABARAPL2 GADD45A GADD45B GADD45GIP1 GALK1 GALM GALNT11 GAMT GAPDH GATM GCAT GCC2 GCDH GCHFR GCLM GCSH GDI2 GET3 GGACT GGCT GGH GGNBP2 GHITM GINM1 GIPC2 GK GLG1 GLO1 GLOD4 GLRX GLRX5 GLS GLUD1 GLUL GLYAT GLYATL1 GLYR1 GMPR2 GNAI2 GNAS GNB1 GNB2 GNB5 GNG12 GNG5 GNLY GNPDA1 GOLGA4 GOLGB1 GOT1 GPBP1 GPD1 GPI GPR155 GPT GPX3 GPX4 GRB2 GRHPR GRPEL1 GSN GSPT1 GSS GSTA1 GSTA2 GSTK1 GSTM3 GSTO1 GSTP1 GTF2A2 GTF2H5 GTF2I GTF3A GTF3C6 GTPBP6 GUCD1 GUK1 H1-2 H2AJ H2AZ1 H2AZ2 H3-3A H3-3B H4C3 HAAO HADH HADHA HADHB HAGH HAO2 HAX1 HCFC1R1 HCST HDDC2 HDGF HDHD3 HDLBP HEBP2 HERPUD1 HGD HIBADH HIBCH HIF1A HIGD1A HIGD2A HINT1 HINT2 HIPK2 HIPK3 HLA-A HLA-B HLA-C HLA-DPA1 HLA-DPB1 HLA-DQA1 HLA-DQB1 HLA-DRA HLA-DRB1 HLA-DRB5 HLA-E HMGB1 HMGCL HMGN1 HMGN2 HMGN3 HMOX2 HNF4A HNMT HNRNPA0 HNRNPA1 HNRNPA2B1 HNRNPA3 HNRNPAB HNRNPC HNRNPD HNRNPDL HNRNPF HNRNPK HNRNPM HNRNPR HNRNPU HOOK1 HP1BP3 HPD HPGD HPN HSBP1 HSD11B2 HSD17B10 HSD17B14 HSD17B4 HSDL2 HSP90AA1 HSP90AB1 HSP90B1 HSPA1A HSPA1B HSPA4 HSPA5 HSPA8 HSPA9 HSPB1 HSPD1 HSPE1 HYI ID1 ID2 IDH1 IDH2 IDH3B IDH3G IDNK IER2 IER3 IER3IP1 IFITM2 IFITM3 IFT22 IFT57 IGBP1 IGFBP4 IGFBP5 IGFBP7 IK IL32 IL6ST ILF2 IMMT IMP3 IMPA2 INSR IQGAP2 IRF2BP2 ISCA1 ISCU ISOC2 ITGB1 ITM2B IVD IVNS1ABP JADE1 JAK1 JTB JUN JUNB JUND KCNJ15 KCNJ16 KDELR1 KGD4 KHDRBS1 KHK KIAA1191 KIF21A KIF22 KIF5B KL KLF13 KLF2 KLF6 KLF9 KLHDC2 KNG1 KPNB1 KRT10 KRT18 KRT19 KRT8 KTN1 LACTB2 LAMP1 LAMP2 LAMTOR1 LAMTOR2 LAMTOR4 LAMTOR5 LAP3 LAPTM4A LARP1 LARP4 LARP7 LARS1 LDHA LDHB LDHD LEPROT LGALS1 LGALS2 LGALS3 LGMN LIMS1 LITAF LMAN1 LMNA LPIN2 LPP LRP2 LRPAP1 LRPPRC LRRFIP1 LSM14A LSM3 LSM4 LSM5 LSM7 LST1 LTAP1 LUC7L3 LY6E LYPLA1 LYPLAL1 LYRM1 MACROD1 MAF MAF1 MAGED2 MAL MAOA MAOB MAP1LC3B MAP2K2 MAP3K13 MAP3K2 MAP7 MAPK1IP1L MAPT MAST4 MAT2A MBD2 MBNL1 MCCC2 MCL1 MCRIP2 MCUR1 MDH1 MDH2 METAP2 METRN METTL26 METTL9 MGLL MGMT MGST1 MGST2 MGST3 MIA2 MICOS10 MICOS13 MICU1 MICU2 MIDN MIF MIOX MLEC MLF2 MMADHC MME MMP24OS MOB1A MOCS2 MORF4L1 MORF4L2 MORN2 MPC1 MPC2 MPHOSPH8 MPLKIP MPST MRFAP1 MRO MRPL1 MRPL12 MRPL13 MRPL14 MRPL15 MRPL18 MRPL19 MRPL20 MRPL21 MRPL22 MRPL23 MRPL27 MRPL3 MRPL32 MRPL33 MRPL34 MRPL36 MRPL40 MRPL41 MRPL43 MRPL51 MRPL52 MRPL54 MRPL55 MRPL57 MRPS12 MRPS15 MRPS16 MRPS18B MRPS18C MRPS21 MRPS23 MRPS25 MRPS26 MRPS33 MRPS34 MRPS35 MRPS5 MRPS6 MRPS7 MSH3 MSI2 MSN MSRA MSRB1 MSRB2 MT-ATP6 MT-ATP8 MT-CO1 MT-CO2 MT-CO3 MT-CYB MT-ND1 MT-ND2 MT-ND3 MT-ND4 MT-ND4L MT-ND5 MT-ND6 MT1E MT1F MT1G MT1H MT1X MT2A MTARC2 MTCH1 MTCH2 MTDH MTHFD1 MTHFS MTIF3 MTLN MTPN MVP MXD4 MYH8 MYL12A MYL12B MYL6 MYL6B MYO6 MZT2A MZT2B N4BP2L2 NAA20 NAA38 NACA NAMPT NAP1L1 NAP1L4 NAPRT NARS1 NAT8 NBDY NBR1 NCKAP1 NCOA4 NCOA7 NCOR1 NDFIP1 NDRG1 NDUFA1 NDUFA10 NDUFA11 NDUFA12 NDUFA13 NDUFA2 NDUFA3 NDUFA5 NDUFA6 NDUFA8 NDUFA9 NDUFAB1 NDUFAF2 NDUFAF3 NDUFAF8 NDUFB1 NDUFB10 NDUFB11 NDUFB2 NDUFB3 NDUFB4 NDUFB5 NDUFB6 NDUFB7 NDUFB8 NDUFB9 NDUFC1 NDUFC2 NDUFS1 NDUFS2 NDUFS3 NDUFS4 NDUFS5 NDUFS6 NDUFS7 NDUFS8 NDUFV1 NDUFV2 NDUFV3 NEDD4L NEDD8 NEDD9 NENF NFE2L1 NFE2L2 NFIA NFIB NFIC NFKBIA NHERF1 NHP2 NINJ1 NIPSNAP1 NIT2 NKG7 NMRK1 NMT1 NOL7 NONO NOP10 NOP53 NOX4 NPC2 NPL NPM1 NPR3 NQO2 NR2F2 NR2F6 NRIP1 NSA2 NSRP1 NUCKS1 NUCLEOLIN NUDC NUDT16 NUDT22 NUDT4 NUDT8 NUMA1 NUPR1 OAT OAZ1 OCEL1 OCIAD1 OCIAD2 ODC1 OGDH OGDHL OLA1 OPTN OSBPL1A OSBPL8 OST4 OXCT1 PA2G4 PABPC1 PAFAH1B1 PAH PAIP2 PAK2 PAPOLA PARD6B PARK7 PATJ PAWR PAX8 PBLD PBX1 PCBD1 PCBP1 PCBP2 PCCA PCK1 PCK2 PCM1 PCMTD1 PCNP PCP4 PCSK1N PCYOX1 PCYT2 PDAP1 PDCD10 PDCD5 PDCD6 PDCD6IP PDHA1 PDHB PDIA3 PDIA6 PDK2 PDK4 PDLIM2 PDXDC1 PDXK PDZK1 PDZK1IP1 PEBP1 PEPD PET100 PFDN2 PFDN5 PFDN6 PFKL PFN1 PGAM1 PGK1 PGLS PGPEP1 PGRMC1 PGRMC2 PHB1 PHB2 PHF3 PHGDH PHPT1 PHYH PICALM PIK3R1 PIM3 PIN4 PINK1 PIPOX PJA2 PKIG PKM PKP4 PLAAT3 PLAAT4 PLCG2 PLCL1 PLEKHA1 PLEKHA5 PLEKHB2 PLEKHJ1 PLG PLIN2 PLPBP PMM1 PMPCB PMVK PNISR PNKD PNN PNP PNPLA4 PNPO PNRC1 PNRC2 POLD3 POLDIP2 POLR1D POLR2E POLR2F POLR2I POLR2J POLR2K POLR2L POMP PPA1 PPA2 PPARA PPCS PPDPF PPIA PPIB PPIG PPM1K PPP1CA PPP1CB PPP1CC PPP1R10 PPP1R14B PPP1R16A PPP1R1A PPP1R2 PPP1R21 PPP1R7 PPP2CB PPP2R1A PPP4R3B PRDX1 PRDX2 PRDX3 PRDX5 PRDX6 PRELID1 PRKAA2 PRKAR1A PRKAR2A PRLR PRMT2 PRNP PRODH2 PRP4K PRPF40A PRR13 PRRC2C PRUNE2 PRXL2A PSAP PSAT1 PSIP1 PSMA1 PSMA2 PSMA3 PSMA4 PSMA5 PSMA7 PSMB1 PSMB2 PSMB3 PSMB4 PSMB5 PSMB6 PSMB7 PSMC1 PSMC3 PSMC4 PSMC5 PSMC6 PSMD11 PSMD12 PSMD2 PSMD4 PSMD7 PSMD8 PSME1 PSME2 PSMG2 PTER PTGER3 PTGES3 PTGR1 PTH1R PTMA PTMS PTP4A2 PTPRC PTTG1IP PUM1 PURA PXMP2 PYURF QDPR QKI QPRT RAB10 RAB11A RAB11FIP3 RAB13 RAB14 RAB17 RAB18 RAB1A RAB21 RAB29 RAB2A RAB3IP RAB4A RAB5C RAB7A RABAC1 RAC1 RACK1 RAD21 RAD23A RAD23B RALB RALBP1 RAN RANBP1 RAP1A RAP1B RASSF4 RBIS RBM25 RBM3 RBM39 RBM47 RBM8A RBMX RBP4 RBP5 RBPJ RBPMS RBX1 RCAN1 RDX REEP5 RENBP RETREG1 REX1BD REXO2 RFC1 RFK RGN RGS3 RHEB RHOA RHOB RHOBTB3 RHOC RIDA RIOK3 RNASE1 RNASEH2C RNF152 RNF181 RNF186 RNF213 RNF5 RNF7 RNH1 ROCK1 ROMO1 RORA RPA3 RPL10 RPL10A RPL11 RPL12 RPL13 RPL13A RPL14 RPL15 RPL18 RPL18A RPL19 RPL21 RPL22 RPL23 RPL23A RPL24 RPL26 RPL26L1 RPL27 RPL27A RPL28 RPL29 RPL3 RPL30 RPL31 RPL32 RPL34 RPL35 RPL35A RPL36 RPL36A RPL36AL RPL37 RPL37A RPL38 RPL39 RPL4 RPL41 RPL5 RPL6 RPL7 RPL7A RPL7L1 RPL8 RPL9 RPLP0 RPLP1 RPLP2 RPS10 RPS11 RPS12 RPS13 RPS14 RPS15 RPS15A RPS16 RPS17 RPS18 RPS19 RPS19BP1 RPS2 RPS20 RPS21 RPS23 RPS24 RPS25 RPS26 RPS27 RPS27A RPS27L RPS28 RPS29 RPS3 RPS3A RPS4X RPS4Y1 RPS5 RPS6 RPS7 RPS8 RPS9 RPSA RRAGA RRBP1 RSF1 RSL1D1 RSL24D1 RSRC2 RSRP1 RTCB RTF1 RTF2 RTN4 RTRAF RWDD1 S100A1 S100A10 S100A11 S100A13 S100A4 S100A6 SAFB2 SAMM50 SAP18 SARAF SAT1 SAT2 SBDS SCAF11 SCAND1 SCOC SCP2 SCRN2 SDC1 SDCBP SDHA SDHB SDHC SDHD SEC11A SEC11C SEC14L1 SEC31A SEC61B SEC61G SEC62 SELENBP1 SELENOH SELENOK SELENOM SELENOP SELENOW SEM1 SEPHS2 SEPTIN11 SEPTIN7 SERBP1 SERF2 SERP1 SERPINA1 SERPINB1 SERPINB6 SET SETD3 SF1 SF3B1 SF3B2 SF3B5 SF3B6 SFPQ SFRP1 SFXN1 SFXN2 SGK1 SH3BGRL SH3BGRL3 SH3BP5 SH3GLB1 SH3YL1 SHMT1 SIGIRR SIVA1 SKAP2 SKIC3 SKP1 SLC12A1 SLC13A1 SLC13A3 SLC16A12 SLC16A4 SLC16A9 SLC17A3 SLC22A12 SLC22A2 SLC22A6 SLC22A8 SLC25A1 SLC25A10 SLC25A11 SLC25A13 SLC25A3 SLC25A36 SLC25A39 SLC25A4 SLC25A5 SLC25A6 SLC27A2 SLC2A4RG SLC30A9 SLC34A1 SLC37A4 SLC39A5 SLC3A1 SLC3A2 SLC40A1 SLC4A4 SLC5A12 SLC5A3 SLC6A13 SLC6A19 SLC7A7 SLC7A8 SLIRP SLTM SMAP2 SMARCA5 SMARCC1 SMDT1 SMIM1 SMIM14 SMIM19 SMIM24 SMIM26 SMIM30 SMIM32 SMS SNF8 SNRPB SNRPB2 SNRPC SNRPD2 SNRPD3 SNRPE SNRPF SNRPG SNRPN SNU13 SNX2 SNX27 SNX29 SNX3 SNX4 SNX5 SNX6 SNX9 SOD1 SOD2 SON SORD SPAG7 SPAG9 SPART SPATS2L SPCS1 SPCS2 SPINT2 SPP1 SPTBN1 SQSTM1 SRGN SRI SRP14 SRP72 SRP9 SRRM1 SRRM2 SRSF10 SRSF11 SRSF2 SRSF3 SRSF5 SRSF7 SRSF9 SSB SSBP1 SSNA1 SSR2 SSR3 SSR4 SSU72 ST13 ST3GAL1 STAG2 STARD10 STAT3 STAU1 STMN1 STMP1 STOML2 STRAP STUB1 STX7 SUB1 SUCLA2 SUCLG1 SUCLG2 SUGCT SUGT1 SULT1C2 SUMO1 SUMO2 SUMO3 SUPT4H1 SURF1 SVIP SYAP1 SYF2 SYNCRIP SYNE1 SYNE2 SYPL1 TACC1 TAF10 TAF1D TAF7 TAGLN2 TALDO1 TAX1BP1 TBC1D1 TBCA TCEA1 TCEA3 TCEAL4 TCEAL8 TCEAL9 TCF25 TCP1 TDP2 TECR TERF2IP TFAM TFCP2L1 TFDP2 TFEC TFG TGOLN2 THOC7 THRAP3 THY1 TIMM10 TIMM13 TIMM8B TIMMDC1 TIMP3 TINAG TIPARP TKFC TKT TLE5 TLN1 TLN2 TM7SF3 TM9SF3 TMA7 TMBIM4 TMBIM6 TMCO1 TMED4 TMEM126B TMEM141 TMEM147 TMEM14B TMEM14C TMEM160 TMEM174 TMEM176A TMEM176B TMEM192 TMEM205 TMEM213 TMEM219 TMEM230 TMEM256 TMEM258 TMEM37 TMEM52B TMEM59 TMOD3 TMSB10 TMSB4X TMT1A TNFSF10 TNRC6B TNS1 TOB1 TOMM20 TOMM22 TOMM7 TOP1 TPI1 TPM1 TPM3 TPMT TPR TPRG1L TPRKB TPT1 TRAP1 TRAPPC1 TRAPPC2L TRAPPC4 TRAPPC6A TRIM44 TRIP11 TRIP12 TRIP6 TRIR TRMT112 TSC22D1 TSC22D3 TSFM TSG101 TSPAN1 TSPAN33 TSPO TSPYL1 TST TSTD1 TTC1 TTC3 TTC36 TTC38 TUBA1B TUBA1C TUBB TUBB4B TUBGCP2 TUFM TXN TXN2 TXNDC17 TXNIP TXNL1 TXNL4A TYROBP U2SURP UBA52 UBB UBC UBE2B UBE2D2 UBE2D3 UBE2E3 UBE2H UBE2K UBE2L3 UBE2M UBE2R2 UBE3A UBL5 UBXN1 UBXN4 UBXN6 UFC1 UFM1 UFSP2 UGP2 UGT2B7 UHMK1 UMOD UPB1 UPP2 UQCC2 UQCR10 UQCR11 UQCRB UQCRC1 UQCRC2 UQCRFS1 UQCRH UQCRQ URI1 UROS USH1C USP2 USP8 UXT VAMP2 VAMP8 VAPA VAV3 VCP VDAC1 VDAC2 VDAC3 VEGFB VIM VPS28 VPS29 VPS35 VPS36 VTI1B WAC WASF2 WASL WBP2 WDR13 WDR18 WDR72 WDR83OS WFDC2 WIPI2 WNK1 WSB1 WWTR1 XIAP XPC XRCC5 XRCC6 XRN2 YBX1 YBX3 YPEL5 YTHDF2 YWHAB YWHAE YWHAQ YWHAZ YY1 ZBED11 ZBTB20 ZBTB38 ZBTB44 ZC3H15 ZCRB1 ZFAND5 ZFAND6 ZFP36 ZFP36L1 ZFP36L2 ZKSCAN1 ZMAT2 ZNF106 ZNF148 ZNF428 ZNF706 ZNF770 ZNF91 ZNHIT1
Column: 41467_2025_57157_MOESM4_ESM.xlsx-Kidney_loading-Factor_loading_tables_for_the_kidney_dataset_Figure_2f-2g_Columns_represent_Factors_1-30

Genes (1851): ABHD3 ABI1 ABI3 ABRACL ACADVL ACOD1 ACOT9 ACP1 ACP5 ACSL1 ACTB ACTR10 ACTR2 ACTR3 ADA ADAR ADIPOR1 ADM ADPGK ADPRS ADRM1 ADSS2 ADTRP AGTRAP AHSA1 AIM2 AIMP1 AKAP13 AKIRIN1 AKIRIN2 AKR1A1 AKR1B1 ALAS2 ALDH2 ALDOA ALOX5AP ANAPC11 ANAPC16 ANKRD12 ANKRD22 ANP32A ANP32B ANPEP ANXA1 ANXA11 ANXA2 ANXA2R ANXA4 ANXA5 ANXA7 AP1S2 AP2M1 AP2S1 AP3S1 APBB1IP APEX1 APLP2 APMAP APOBEC3B APOBEC3G APOL3 APOL6 APRT AQP9 ARF1 ARF4 ARF5 ARF6 ARGLU1 ARHGDIA ARHGDIB ARID4B ARID5A ARID5B ARL4C ARL5A ARL6IP1 ARL6IP4 ARL6IP5 ARL6IP6 ARLN ARPC1A ARPC1B ARPC2 ARPC3 ARPC4 ARPC5 ARPC5L ARPP19 ARRB2 ASAH1 ASF1A ATF4 ATF5 ATG12 ATG3 ATOX1 ATP1A1 ATP1B3 ATP2B1 ATP5F1A ATP5F1B ATP5F1C ATP5F1D ATP5F1E ATP5IF1 ATP5MC1 ATP5MC2 ATP5MC3 ATP5MF ATP5MJ ATP5MK ATP5PB ATP5PD ATP5PF ATP5PO ATP6AP2 ATP6V0B ATP6V0D1 ATP6V0E1 ATP6V1B2 ATP6V1C1 ATP6V1E1 ATP6V1F ATP6V1G1 ATP6V1H ATRAID AUP1 AURKAIP1 AZI2 B2M BAG1 BANF1 BAX BAZ1A BBLN BBX BCAS2 BCL2A1 BCLAF1 BID BIN1 BIN2 BIRC2 BIRC3 BLOC1S1 BLOC1S2 BLOC1S4 BLVRA BLZF1 BNIP2 BNIP3L BRI3 BRK1 BSG BST2 BTF3 BTF3L4 BTG1 BTG2 BTG3 BTN3A2 BUB3 BUD31 BZW1 C11orf58 C12orf75 C14orf119 C19orf53 C1QB C1QBP C1orf122 C1orf162 C3AR1 C5AR1 C9orf78 CA2 CACYBP CALCOCO2 CALHM6 CALM1 CALM2 CALM3 CALR CAMLG CAMTA1 CANX CAP1 CAPG CAPN2 CAPZA2 CAPZB CARD16 CARD19 CASP1 CASP4 CASP8 CAST CAVIN2 CBR1 CBX3 CCDC12 CCDC28A CCDC50 CCDC59 CCDC85B CCDC90B CCL2 CCL22 CCL3 CCL3L1 CCL4 CCL7 CCL8 CCNDBP1 CCNG1 CCNH CCNI CCNL1 CCR1 CCR5 CCR7 CCRL2 CCSER2 CCT2 CCT3 CCT4 CCT5 CCT6A CCT7 CCT8 CD14 CD164 CD2 CD247 CD27 CD2BP2 CD300E CD36 CD37 CD38 CD3D CD3E CD3G CD40 CD44 CD47 CD48 CD52 CD53 CD55 CD58 CD59 CD6 CD63 CD68 CD69 CD7 CD74 CD83 CD86 CD8A CD8B CD9 CD96 CDC123 CDC37 CDC42 CDC42SE1 CDC42SE2 CDK2AP2 CDKN1A CEBPB CEBPD CELF2 CFD CFL1 CFLAR CFP CGAS CGGBP1 CHCHD2 CHD1 CHD2 CHIC2 CHMP1B CHMP2A CHMP2B CHMP4A CHMP4B CHMP5 CHORDC1 CHST12 CHTOP CHURC1 CIAO2B CIB1 CIRBP CIRSR CISD2 CITED2 CKLF CKS2 CLDND1 CLEC2B CLEC2D CLEC4E CLIC3 CLK1 CLNS1A CLTA CLTB CMC2 CMPK1 CMPK2 CMTM6 CMTM7 CNBP CNDP2 CNIH1 CNIH4 CNPY2 CNPY3 COA3 COA6 COMMD3 COMMD5 COMMD6 COMMD7 COMMD8 COPB1 COPE COPS5 COPS6 COPS9 COPZ1 CORO1A COTL1 COX14 COX16 COX17 COX4I1 COX5A COX5B COX6A1 COX6B1 COX6C COX7A2 COX7A2L COX7C COX8A COXFA4 COXFA4L3 CPNE1 CPVL CRBN CREG1 CREM CSDE1 CSF2 CSNK1A1 CSNK1D CST3 CST7 CSTB CTNNBL1 CTSB CTSC CTSD CTSH CTSL CTSS CTSW CTSZ CXCL1 CXCL10 CXCL11 CXCL16 CXCL2 CXCL3 CXCL8 CXCR3 CXCR4 CYB5R4 CYBA CYC1 CYCS CYLD CYP1B1 CYRIA CYRIB CYSTM1 CYTH1 CYTIP DAD1 DAPP1 DAZAP2 DBI DBNL DCK DCTN3 DCXR DDIT3 DDIT4 DDOST DDT DDX17 DDX18 DDX21 DDX24 DDX39A DDX3X DDX46 DDX60L DECR1 DEFB1 DEGS1 DEK DERL1 DERL2 DESI1 DGUOK DHRS7 DHX36 DNAJA1 DNAJA2 DNAJB1 DNAJB11 DNAJB6 DNAJB9 DNAJC1 DNAJC15 DNAJC2 DNAJC8 DNASE2 DNPEP DNPH1 DNTTIP2 DOCK8 DOK2 DPH3 DPM1 DPP7 DPY30 DRAM1 DRAP1 DSTN DUSP1 DUSP11 DUSP2 DUSP4 DUSP5 DUSP6 DUT DYNLL1 DYNLRB1 DYNLT1 DYNLT3 EAPP ECH1 EDF1 EEF1A1 EEF1B2 EEF1D EEF2 EFHD2 EGLN2 EID1 EIF1 EIF1AX EIF1B EIF2AK2 EIF2S1 EIF2S2 EIF3D EIF3E EIF3F EIF3G EIF3H EIF3I EIF3J EIF3K EIF3L EIF3M EIF4A1 EIF4A2 EIF4A3 EIF4E2 EIF4G2 EIF5 EIF5A EIF5B EIF6 ELF1 ELOB ELOC EMC3 EMC4 EMC6 EMC7 EML4 EMP1 EMP3 ENG ENO1 ENSA ENY2 EPC1 EPSTI1 ERGIC2 ERGIC3 ERH ERP29 ERP44 ESD ETFA ETFB ETHE1 EVI2A EVI2B EVL EWSR1 EXOSC1 EZR FABP5 FAM107B FAM162A FAM177A1 FAM32A FAU FBL FBXO6 FBXO7 FCER1G FCGR2A FCGR3A FCGRT FCN1 FDPS FDX1 FERMT3 FGFBP2 FGFR1OP2 FGL2 FIBP FKBP11 FKBP1A FKBP2 FKBP3 FKBP4 FKBP8 FMNL1 FNBP1 FNDC3B FNTA FOS FOXP1 FPR1 FPR3 FTH1 FTL FUBP1 FUCA1 FUS FXYD5 FYB1 FYN FYTTD1 G0S2 G3BP1 G3BP2 GABARAP GABARAPL1 GABARAPL2 GADD45B GADD45GIP1 GAPDH GAPT GBP1 GBP2 GBP3 GBP4 GBP5 GCA GCC2 GCH1 GCLM GDI2 GET3 GHITM GIMAP1 GIMAP2 GIMAP4 GIMAP5 GIMAP7 GK GLIPR1 GLIPR2 GLRX GLRX3 GLUL GMFG GMPR GNAI3 GNAS GNB2 GNG11 GNG5 GNLY GOLGA7 GPBP1 GPR108 GPR137B GPR171 GPR183 GPX1 GPX4 GRB2 GRN GSDMD GSPT1 GSTK1 GSTO1 GSTP1 GTF2A2 GTF2B GTF3A GTF3C6 GUK1 GYPC GZMA GZMB GZMH GZMK H2AC6 H2AZ1 H2AZ2 H2BC12 H3-3A H3-3B H4C3 HAPLN3 HAVCR2 HAX1 HBA1 HBA2 HBB HBD HBG1 HBG2 HBM HBP1 HCK HCLS1 HCST HDDC2 HELZ2 HERC5 HERC6 HERPUD1 HES4 HESX1 HEXB HIF1A HIGD2A HIKESHI HINT1 HLA-DRB5 HM13 HMGA1 HMGB1 HMGB2 HMGN1 HMGN3 HMOX1 HNRNPA0 HNRNPA1 HNRNPA2B1 HNRNPA3 HNRNPC HNRNPDL HNRNPF HNRNPH3 HNRNPK HNRNPM HNRNPR HNRNPU HP1BP3 HPRT1 HPSE HSBP1 HSD17B11 HSH2D HSP90AA1 HSP90AB1 HSP90B1 HSPA5 HSPA6 HSPA8 HSPA9 HSPB1 HSPD1 HSPE1 HSPH1 HTATIP2 ICAM2 ICAM3 ID2 ID3 IDH2 IDH3B IDI1 IDO1 IER2 IFI16 IFI27 IFI30 IFI35 IFI44 IFI44L IFI6 IFIH1 IFIT1 IFIT2 IFIT3 IFIT5 IFITM1 IFITM2 IFITM3 IFNG IFNGR1 IGBP1 IGLL5 IGSF6 IK IL10 IL10RA IL10RB IL13RA1 IL1B IL1R2 IL1RN IL27 IL2RG IL32 IL4I1 IL7R ILF2 ILK IMP3 IMPDH2 INSIG1 IQGAP2 IRF1 IRF2 IRF7 IRF8 IRF9 ISCA2 ISCU ISG15 ISG20 ITGAE ITGB1BP1 ITM2A ITM2B ITM2C IVNS1ABP JAGN1 JAK1 JAML JCHAIN JOSD2 JPT1 JTB JUN JUNB KARS1 KDELR2 KHDRBS1 KIF5B KLF2 KLF6 KLRD1 KMT2E KPNB1 KRAS KRT10 KTN1 KYNU LACTB LAG3 LAMP1 LAMP2 LAMTOR1 LAMTOR2 LAMTOR4 LAMTOR5 LAP3 LAPTM4A LAPTM5 LARP7 LAT LBH LCK LCP1 LDHA LDHB LEF1 LEPROT LEPROTL1 LGALS1 LGALS2 LGALS3 LGALS3BP LGALS9 LGMN LIMD2 LIMS1 LITAF LLPH LMAN2 LMNA LPAR6 LPXN LRP10 LRPAP1 LRRFIP1 LSM1 LSM10 LSM3 LSM4 LSM5 LSM6 LSM7 LTA4H LTAP1 LUC7L3 LY6E LYAR LYN LYSMD2 LYZ M6PR MACROH2A1 MAF1 MAFB MAGED2 MAGOH MAP1LC3B MAP2K1 MAP3K7CL MAPK1IP1L MAPRE1 MARCKS MARCKSL1 MAT2B MATR3 MAX MBD4 MBP MCL1 MCUB MDH1 MEA1 MEAF6 MED10 MED28 MED4 MESD METTL9 MGAT1 MGST1 MGST3 MICOS10 MICOS13 MIEN1 MITD1 MKRN1 MLF2 MMADHC MMP24OS MMP7 MNDA MOB1A MOB4 MORF4L1 MORF4L2 MPC2 MPHOSPH10 MPHOSPH8 MPLKIP MRFAP1 MRPL14 MRPL18 MRPL20 MRPL21 MRPL22 MRPL23 MRPL27 MRPL28 MRPL32 MRPL34 MRPL36 MRPL41 MRPL47 MRPL51 MRPL57 MRPS12 MRPS16 MRPS18C MRPS21 MRPS23 MRPS34 MRPS6 MRPS7 MS4A1 MS4A4A MS4A6A MS4A7 MSL3 MSN MT2A MTCH1 MTCH2 MTDH MTHFD2 MTHFS MTIF3 MTPN MVP MX1 MX2 MXD1 MYC MYDGF MYL12A MYL12B MYL6 MYO1G MZB1 MZT2A MZT2B N4BP2L2 NAA20 NAA38 NACA NAGK NAMPT NANS NAP1L1 NAPA NARS1 NBEAL1 NCBP2 NCF2 NCOR1 NDFIP1 NDUFA1 NDUFA11 NDUFA12 NDUFA13 NDUFA2 NDUFA5 NDUFA8 NDUFA9 NDUFAB1 NDUFAF3 NDUFB10 NDUFB2 NDUFB3 NDUFB4 NDUFB5 NDUFB6 NDUFB7 NDUFB9 NDUFC1 NDUFC2 NDUFS2 NDUFS3 NDUFS4 NDUFS5 NDUFS6 NDUFS7 NDUFS8 NDUFV2 NECAP2 NECTIN2 NEDD8 NENF NEXN NFE2L2 NFKB1 NFKBIA NGDN NHP2 NICOL1 NINJ1 NIPA2 NKG7 NKTR NMB NME1 NMI NOL7 NOP10 NOP53 NOP58 NOSIP NPC2 NPL NPM1 NR1H2 NR3C1 NRBF2 NRBP1 NSD3 NSFL1C NSMCE1 NSMCE3 NSRP1 NT5C3A NUB1 NUCB1 NUCB2 NUCLEOLIN NUDC NUDT5 NUPR1 NUTF2 NXT1 OAS1 OAS2 OAS3 OASL OAZ1 OAZ2 OCIAD1 OCIAD2 ODF2L OFD1 OGFR OLR1 OPTN ORAI2 ORMDL1 ORMDL2 OS9 OSBPL8 OSER1 OSM OST4 OSTC OSTF1 OTUB1 OTULINL P2RX4 P2RY10 P4HB PA2G4 PABPC1 PAFAH1B1 PAIP2 PAK2 PANK2 PAPOLA PARK7 PARP1 PARP12 PARP14 PARP9 PASK PBXIP1 PCBP1 PCBP2 PCGF5 PCID2 PCMT1 PCNP PDAP1 PDCD10 PDCD2 PDCD4 PDCD5 PDCD6 PDCL3 PDE4B PDHB PDIA3 PDIA6 PDLIM7 PDXK PEA15 PEBP1 PEF1 PF4 PFDN2 PFDN5 PFN1 PGD PGLS PHB1 PHF11 PHF5A PHLDA1 PID1 PIK3IP1 PIK3R1 PILRA PIM1 PIM3 PIN1 PKM PLA2G7 PLAAT4 PLAC8 PLAUR PLEK PLEKHB2 PLEKHJ1 PLIN2 PLIN3 PLSCR1 PMAIP1 PMPCB PNISR PNPT1 PNRC1 POLD4 POLE4 POLR1D POLR2E POLR2F POLR2G POLR2J POLR2K POLR2L POMP PPA1 PPBP PPCS PPDPF PPHLN1 PPIA PPIB PPID PPIF PPIG PPM1K PPP1CA PPP1CB PPP1CC PPP1R12A PPP1R15A PPP1R2 PPP1R7 PPP2CA PPP2R1A PPP2R2A PPP2R3C PPP2R5C PPP4C PPP4R2 PPT1 PRDX1 PRDX2 PRDX3 PRDX4 PRDX5 PRDX6 PRELID1 PRF1 PRKAR1A PRMT1 PRMT2 PRNP PRPF38A PRPF38B PRPF40A PRR13 PRRC2C PSAP PSENEN PSIP1 PSMA3 PSMA4 PSMA5 PSMA7 PSMB1 PSMB10 PSMB2 PSMB3 PSMB4 PSMB5 PSMB6 PSMB7 PSMC2 PSMC3 PSMC4 PSMC5 PSMC6 PSMD11 PSMD12 PSMD13 PSMD14 PSMD2 PSMD4 PSMD6 PSMD7 PSMD8 PSME1 PSME2 PSMF1 PSMG2 PTGDS PTGER2 PTGER4 PTGES3 PTMA PTP4A1 PTP4A2 PTPN2 PTPRCAP PTPRE PTTG1IP PYCARD PYURF QPCT RAB10 RAB11A RAB13 RAB14 RAB18 RAB1A RAB2A RAB31 RAB32 RAB5A RAB5IF RAB7A RAB8A RAB8B RAB9A RABGAP1L RAC1 RAC2 RACK1 RAD21 RAD23A RAD23B RALA RALY RAMP1 RAN RANBP1 RAP1A RAP1B RBBP7 RBCK1 RBM17 RBM22 RBM39 RBM7 RBMS1 RBMX RBPJ RBX1 RDH14 RDX REEP5 REL RELB RER1 RESF1 RGCC RGS1 RGS10 RGS19 RGS2 RHEB RHOA RHOC RHOG RHOH RIGI RILPL2 RIPK2 RIPOR2 RIT1 RNASEH2B RNASEH2C RNASET2 RNF114 RNF13 RNF130 RNF149 RNF167 RNF181 RNF213 RNF7 RNH1 RNPS1 ROCK1 RORA RPA2 RPA3 RPIA RPL10A RPL11 RPL12 RPL13 RPL13A RPL14 RPL15 RPL17 RPL18 RPL18A RPL19 RPL21 RPL22 RPL23 RPL23A RPL24 RPL26 RPL27 RPL27A RPL28 RPL29 RPL3 RPL30 RPL31 RPL32 RPL34 RPL35 RPL35A RPL36 RPL36AL RPL37 RPL37A RPL38 RPL4 RPL41 RPL5 RPL6 RPL7 RPL7L1 RPL8 RPL9 RPLP0 RPLP1 RPLP2 RPN2 RPS10 RPS11 RPS12 RPS13 RPS14 RPS15 RPS15A RPS16 RPS19BP1 RPS2 RPS20 RPS21 RPS23 RPS24 RPS26 RPS27 RPS27A RPS27L RPS28 RPS29 RPS3 RPS3A RPS4X RPS5 RPS6 RPS7 RPS8 RPSA RPSA2 RRAGA RRAGC RRP7A RSAD2 RSBN1L RSF1 RSL1D1 RSL24D1 RSRC2 RSRP1 RTCB RTF1 RTF2 RTN3 RTN4 RTP4 RTRAF RWDD1 S100A10 S100A11 S100A12 S100A4 S100A6 S100A8 S100A9 S1PR4 SAMD9 SAMD9L SAMHD1 SAMSN1 SAP18 SAR1A SARAF SAT1 SAT2 SATB1 SBDS SCAF11 SCAMP2 SCAND1 SCARB2 SCNM1 SCO2 SDCBP SDF2 SDF2L1 SDF4 SDHA SDHAF2 SDHB SDHC SDS SDSL SEC11A SEC11C SEC61B SEC61G SEC62 SELENOF SELENOH SELENOK SELENOS SELENOT SELENOW SELL SEPHS2 SEPTIN6 SEPTIN7 SERBP1 SERF2 SERP1 SERPINA1 SERPINB1 SERPINB2 SERPINB9 SERPING1 SERTAD1 SERTAD3 SESN3 SF1 SF3B1 SF3B2 SF3B5 SF3B6 SFPQ SFT2D1 SGK1 SGTB SH2D2A SH3BGRL SH3BGRL3 SH3GLB1 SHFL SHISA5 SHKBP1 SIRAL2 SIVA1 SKIC8 SKIL SKP1 SLAMF7 SLBP SLC16A3 SLC25A3 SLC25A37 SLC25A39 SLC25A5 SLC2A3 SLC31A2 SLC38A1 SLC39A8 SLC3A2 SLC43A2 SLC7A11 SLFN5 SLTM SLU7 SMARCA5 SMC3 SMCHD1 SMCO4 SMIM12 SMIM14 SMIM26 SMIM29 SMIM7 SNAP23 SNCA SNF8 SNRNP35 SNRNP40 SNRPA1 SNRPB SNRPB2 SNRPC SNRPD1 SNRPD2 SNRPD3 SNRPE SNRPG SNU13 SNW1 SNX10 SNX17 SNX2 SNX20 SNX3 SNX6 SNX9 SOCS1 SOCS3 SOD1 SOD2 SON SP100 SP110 SP140 SPAG7 SPART SPATS2L SPCS1 SPCS2 SPCS3 SPG21 SPHK1 SPI1 SPOCK2 SPP1 SPPL2A SPTLC2 SQOR SQSTM1 SRA1 SRGN SRI SRM SRP14 SRP19 SRP54 SRP9 SRRM1 SRRM2 SRSF1 SRSF11 SRSF2 SRSF3 SRSF4 SRSF5 SRSF7 SRSF9 SS18L2 SSB SSNA1 SSR1 SSR2 SSR3 SSU72 ST13 STAT1 STAT2 STAT3 STIP1 STK17A STK4 STMN1 STMP1 STOM STOML2 STRAP STUB1 STX11 STX4 STX7 STXBP2 SUB1 SUCLG1 SUGT1 SUMO1 SUMO2 SUMO3 SUPT4H1 SVBP SYAP1 SYF2 SYNE2 SYNGR2 SYPL1 TAF12 TAF1D TAF7 TAGAP TAGLN2 TALDO1 TANK TAOK3 TARBP1 TAX1BP1 TBCA TBCB TBCC TCEA1 TCF25 TCIRG1 TCL1A TCP1 TDP2 TECR TENT5A TERF2IP TFG TGFBI TGIF1 THBS1 THEMIS2 THOC7 THRAP3 THYN1 TIGIT TIMM13 TIMM17A TIMM8B TIMP1 TINF2 TIPARP TIPRL TLE5 TLN1 TLR2 TM2D2 TM2D3 TM9SF2 TMA7 TMBIM6 TMCO1 TMED10 TMED2 TMED5 TMED9 TMEM123 TMEM126B TMEM140 TMEM147 TMEM14B TMEM160 TMEM165 TMEM167A TMEM170A TMEM176B TMEM179B TMEM208 TMEM219 TMEM230 TMEM243 TMEM248 TMEM258 TMEM50A TMEM59 TMEM60 TMEM70 TMEM9B TMF1 TMOD3 TMSB10 TMSB4X TMX1 TMX2 TNFAIP3 TNFAIP6 TNFAIP8 TNFRSF18 TNFRSF1A TNFRSF1B TNFRSF4 TNFSF10 TNFSF13B TNIP1 TNIP2 TOMM20 TOMM22 TOMM7 TOP1 TOX4 TPM3 TPM4 TPMT TPR TPRA1 TPT1 TRA2B TRADD TRAF3IP3 TRAM1 TRAPPC1 TRAPPC3 TRAT1 TREX1 TRIM22 TRIM38 TRIM69 TRIR TRMT112 TSC22D1 TSC22D3 TSC22D4 TSG101 TSPAN13 TSPO TSR2 TSSC4 TSTD1 TTC1 TUBA1A TUBA1B TUBA4A TUBB4B TUFM TWF2 TXN TXNDC12 TXNDC17 TXNDC9 TXNL1 TXNRD1 TYMP TYROBP U2AF1 U2SURP UBA52 UBB UBC UBE2A UBE2B UBE2D1 UBE2D2 UBE2D3 UBE2E1 UBE2E3 UBE2F UBE2I UBE2L3 UBE2L6 UBE2N UBE2V2 UBE2Z UBL5 UBQLN2 UBXN1 UBXN4 UCP2 UFC1 UFD1 UGP2 UNC50 UPP1 UQCR10 UQCRB UQCRC1 UQCRC2 UQCRFS1 UQCRH UQCRQ USP15 USP16 UXT VAMP2 VAMP5 VAMP8 VAPA VASP VCAN VCP VDAC1 VDAC2 VDAC3 VIM VMO1 VMP1 VPS29 VPS35 VRK2 VTI1B WARS1 WASF2 WASHC3 WBP2 WDR1 WDR33 WDR83OS WIPF1 WIPI2 WSB1 WTAP XAF1 XBP1 XRCC5 XRCC6 XRN1 XRN2 YBX1 YIF1A YIPF3 YIPF4 YIPF5 YPEL5 YTHDF2 YWHAB YWHAE YWHAH YWHAQ YWHAZ YY1 ZC3H15 ZC3HAV1 ZEB2 ZFAND2A ZFAND5 ZFAND6 ZFP36 ZFP36L1 ZFP36L2 ZMAT2 ZNF207 ZNF24 ZNF267 ZNF277 ZNF331 ZNF655 ZNF706 ZNHIT1 ZRANB2
Column: 41467_2025_57157_MOESM4_ESM.xlsx-PBMC_loading-Factor_loading_tables_for_the_PBMC_dataset_Figure_3f_3i_3g_3j_Columns_represent_Factors_1-30

Paper: PMC11846867 (part 1 of 3)
